Source: Rummagene, which extracts columns of genes from supplementary tables. Genes are given as human symbols even where the study used another organism, and not in the table's order.

Genes (145): ACE2, ADAMTS13, ADM, AGRP, ALCAM, AMBP, ANGPT1, ANPEP, AXL, AZU1, BOC, CA5A, CASP3, CCL15, CCL16, CCL17, CCL2, CCL24, CCL3, CD163, CD4, CD40LG, CD84, CD93, CDH5, CEACAM8, CHI3L1, CHIT1, CNTN1, COL1A1, CPA1, CPB1, CSTB, CTRC, CTSD, CTSL, CTSZ, CXCL1, CXCL16, DCN, DECR1, DLK1, EGFR, EPHB4, FABP2, FABP4, FAS, GDF15, GLO1, GP6, GRN, HAO1, HAVCR1, HMOX1, HSPG2, ICAM2, IDUA, IGFBP1, IGFBP7, IKBKG, IL16, IL17D, IL17RA, IL18, IL1R1, IL1R2, IL1RN, IL27, IL36R, IL4R, IL6, IL6R, ITGB1BP2, ITGB2, KITLG, KLK6, LEP, LPL, LTBR, MARCO, MB, MEPE, MERTK, MMP12, MMP2, MMP3, MMP7, MMP9, MPO, NPPB, PAPPA, PARP1, PCSK9, PDCD1LG2, PECAM1, PGF, PGLYRP1, PI3, PLAUR, PON3, PRELP, PRSS27, PRSS8, PRTN3, PTX3, RARRES2, REN, RETN, SCGB3A2, SELE, SELP, SELPLG, SERPINA12, SFTPD, SLAMF7, SOD2, SORT1, SPON1, SPON2, SPP1, SRC, STK4, TEK, TF, TFF3, TFPI, TGM2, THBS2, THPO, TIMP4, TNFRSF10A, TNFRSF10B, TNFRSF10C, TNFRSF11A, TNFRSF11B, TNFRSF13B, TNFRSF14, TNFRSF1A, TNFRSF1B, TNFSF13B, TREML2, TRRAP, VEGFD, VSIG2, XCL1
Column: 41598_2021_83383_MOESM1_ESM.docx-0-Abbreviation
Caption: assay using the CV II and III panel (Olink Bioscience, Uppsala, Sweden), as previously described**1**  Supplementary Information.[Replace ESM file with the attached 'All Supplementary Tables and Figures (proofreading)_ESM

Paper: PMC7884394
